Paper: PMC6568393
Source: Rummagene, which extracts columns of genes from supplementary tables. Genes are given as human symbols even where the study used another organism, and not in the table's order.

Column: pone.0217612.s002.docx-0-Gene
Caption: the case of novel variants, tools based on conservation and constraint as described previously.[23] **S1 Table**  Classification of genetic variants.Several genetic variants were present in more than one patient and several patients had more than one genetic variant.(DOCX)  Click here for additional data file
Genes (14): TTN, FLNC, MYBPC3, MYL3, PRDM16, KCNH2, TPM1, JPH2, TNNT2, MYH7, ALMS1, TNNI3, ACTN2, MYL2
